Paper: PMC7462922
Source: Rummagene, which extracts columns of genes from supplementary tables. Genes are given as human symbols even where the study used another organism, and not in the table's order.

Column: 424_2020_Article_2383.nxml--Unnamed_0
Caption: the plasma membrane [88]. In humans, members of the GLUT family are encoded by **1**  Overview on documented SLC2 gene expression in human islet cellsGeneSLC2A1SLC2A2SLC2A3SLC2A4SLC2A5SLC2A6SLC2A7SLC2A8SLC2A9SLC2A10SLC2A11SLC2A12SLC2A13SLC2A14
Genes (14): SLC2A9 SLC2A4 SLC2A12 SLC2A6 SLC2A5 SLC2A14 SLC2A8 SLC2A7 SLC2A1 SLC2A2 SLC2A11 SLC2A3 SLC2A13 SLC2A10
